Paper: PMC8146902
Source: Rummagene, which extracts columns of genes from supplementary tables. Genes are given as human symbols even where the study used another organism, and not in the table's order.

Column: pharmaceutics-13-00635.nxml--Gene_Name
Caption: medium, we analyzed the CGF-CM content of angiogenic factors by ELISA. As reported in **Table 2**  Angiogenic factors released by CGFsVEGFTGF-β1BMP-2MMP-2MMP-9
Genes (10): CD34 CDH5 FGF2 GAPDH MMP2 MMP9 NOS3 PECAM1 PROM1 VEGFA
